Paper: PMC12217788
Gene lists read by software from the paper's tables and supplementary files (Rummagene). Names were converted to human gene symbols, whatever the organism studied; row order is not kept.

Column: 41598_2025_Article_7498.nxml-Table_2-Gene
Genes (5): IGF1 IL6 PGAM2 CAT SOD1
